Gene lists read by software from the paper's tables and supplementary files (Rummagene). Names were converted to human gene symbols, whatever the organism studied; row order is not kept.

Genes (6): BAG6, C6orf47, CLIC1, GPANK1, MSH5, PRB3
Column: main.nxml--Group
Caption: new information were found. A total of 34 informants were interviewed, as shown in **Table 1**  Informants’ profileG1G2G3G4G5G6G7

Paper: PMC10772123
